Paper: PMC7422615
Source: Rummagene, which extracts columns of genes from supplementary tables. Genes are given as human symbols even where the study used another organism, and not in the table's order.

Column: 12935_2020_1360_MOESM1_ESM.xlsx-Sheet1-Genes
Caption: glyceraldehyde-3-phosphate dehydrogenase (GAPDH) or U6. The sequences of primers were presented in Additional file **1**  Additional file 1: Table S1. List of the sequences of primers used in RT-qPCR
Genes (7): CACUL1, FOXA1, GAPDH, LUC7L3, OSBPL10, PRPF38B, UBE2Q1
